Source: Rummagene, which extracts columns of genes from supplementary tables. Genes are given as human symbols even where the study used another organism, and not in the table's order.

Genes (13): ACAN, ACTB, ALPL, COL2A1, COMP, FABP4, GAPDH, LAMP1, LPL, PPARG, RUNX2, SOX9, SPP1
Column: elife-58990-supp8.docx-0-Genes_human
Caption: manufacturer's instructions. SYBR Green PCR Master Mix (Life Technologies) was used for RT-PCR. See **Supplementary file 8**  Primers used

Genes (11): BSG, CD151, CD164, F3, FAS, IL6ST, LAMP1, LAMP2, LRP1, NGFR, THY1
Column: elife-58990.nxml--CD_marker
Caption: pericytes after exclusion of non-viable, endothelial, and hematopoietic cells (PI+ CD31+ or CD45+ fractions) (**Table 1**)  Surface antigens expressed within human adventitial cells versus pericytes.Results derived from Lyoplate analysis of CD34+CD146-CD45-CD31- adventitial cells or CD146+CD34-CD45-CD31- pericytesCD90CD91CD95CD98CD105CD107aCD107bCD130CD140aCD140bCD142CD147CD151CD164CD165CD271

Paper: PMC7550188
